Paper: PMC8923957
Gene lists read by software from the paper's tables and supplementary files (Rummagene). Names were converted to human gene symbols, whatever the organism studied; row order is not kept.

Column: ccr-21-3382_tables_s1-s6_supp1-6.docx-5-Supplemental_Table_S6_Differentially_regulated_autophagy_and_lysosomal_genes_in_short_versus_long_PFS_patients_1
Caption: Click here for additional data file
Genes (7): ATG12, ATP6V0A2, ATP6V0D2, ATP6V1C1, ATP6V1D, ATP6V1H, BNIP3
